Paper: PMC8133434
Gene lists read by software from the paper's tables and supplementary files (Rummagene). Names were converted to human gene symbols, whatever the organism studied; row order is not kept.

Column: Data_Sheet_1.docx-0-ADORA3
Caption: software (version 3.6.3). The expression data were further normalized by using the “limma” package (**Supplementary Figure 1**)  Click here for additional data file
Genes (5): CXCL10, IL13, PROK2, SFN, SFRP2

Column: Data_Sheet_1.docx-1-Name
Caption: software (version 3.6.3). The expression data were further normalized by using the “limma” package (**Supplementary Figure 1**)  Click here for additional data file
Genes (86): ACADL, ACE2, ALAS2, ANGPT2, ANKRD1, ANKRD22, ANKRD50, ARHGEF35, BMP6, CA1, CA2, CACNA1E, CCL21, CD69, CDH2, CGNL1, CHD6, CNOT6L, COL14A1, CXCL10, CXCL9, DEPP1, ECM2, EDN1, EHF, ENPP2, ETV5, FABP4, FBXO32, FGD4, FMO2, FNBP1L, GBP1, GBP4, GBP5, GZMB, HBA2, HBB, HBD, HBG1, HBG2, IL13RA2, IQGAP2, ITGA8, ITGB3, ITGB6, ITK, LPL, LRRC31, LRRC36, MACC1, MACF1, MYH11, N4BP2, PDE3B, PDE4D, PDE5A, PDE8B, PDK4, PHEX, PI15, PKP2, PLCB4, POSTN, PPBP, PRDM1, PTPRD, RGS1, RGS5, RNF150, SECISBP2L, SFRP2, SLC38A2, SLC4A1, STAT4, TFCP2L1, TNFAIP3, TXLNG, UBD, USP13, VCAM1, XRN1, ZNF148, ZNF189, ZNF234, ZNF682

Column: Data_Sheet_1.docx-1-Name_1
Caption: software (version 3.6.3). The expression data were further normalized by using the “limma” package (**Supplementary Figure 1**)  Click here for additional data file
Genes (77): ABCG2, ALCAM, ALOX12, APLNR, ARHGEF38, ARL17B, ASPM, ATAD2, C5, CABP7, CCDC141, CCDC80, CCL3, CCL3L3, CCL4L1, CD300LG, CD5L, CLDN18, CLEC1B, CMIP, CMTM5, COX6A2, CX3CL1, EGFL6, EN2, EPB42, EPS8, ESM1, FKBP5, FMO5, GJC1, GP9, GPR150, GPR153, GPR78, GSTT1, H1-1, HBM, HIPK2, HIVEP2, HSP90AA1, IFIT2, IFITM5, IFNG, IGF1, IL12RB2, IL7R, IRF1, ITGA2B, JMJD1C, KRT1, LRRC17, LTBP1, MAFA, MOGAT1, MYCBP2, NBPF9, NCKAP5, NEUROG1, NEUROG3, NLRP3, PALM3, PCSK1N, PF4, POU3F3, RAB39B, RPA4, SCG5, SLFN5, SOST, SYNGR4, SYTL3, THY1, TTN, WIF1, ZNF654, ZSCAN10

Column: Data_Sheet_1.docx-1-Name_2
Caption: software (version 3.6.3). The expression data were further normalized by using the “limma” package (**Supplementary Figure 1**)  Click here for additional data file
Genes (80): ADORA3, AJAP1, AQP1, BPIFA1, BPIFB1, BTNL3, CALCRL, CCL7, CCN5, CCR1, CD14, CD86, CDC25B, CDH13, CHL1, CIT, CLDN10, CORO1A, CSF3R, CX3CR1, CXCR1, CXCR2, CYP4Z1, CYTH4, DYNLT5, ECRG4, EDNRB, ELF5, ERC1, FGFBP1, FOXN2, GATA2, GIMAP6, H1-0, IL13, IL1R2, IPMK, ITGAM, KLRF1, KRT4, LILRA2, LILRA3, LILRB2, MGAM, MGST1, MS4A15, MSMB, NME1, NMUR1, NQO1, PHGDH, PLAU, PROK2, PRR35, RHBDL1, RNASE2, RPS4Y1, S100A12, S100A3, S100A8, S100A9, SAA1, SERPINA3, SERPINB3, SFN, SHISA3, SLC3A2, SLC6A9, SLCO4A1, SOSTDC1, SPP1, STX2, TMEM119, TMEM130, TSPAN7, TXNRD1, USP9Y, VENTX, VNN2, XIAP

Column: Table_1.XLSX-mirnet_mir_target_1-ID
Caption: Click here for additional data file
Genes (87): ABI2, ADCY7, ARHGEF6, ARPC5, ATM, ATP6V0A2, ATXN1, CALR, CAMK4, CANX, CASP8, CCND1, CDK6, CDKN1B, CHCHD4, CLASP1, CRKL, CSNK2A1, CTBP1, CYP51A1, DAB2, DSTN, DUSP16, EIF2AK2, ERCC1, EXOSC2, FKBP4, FOXO1, G6PC1, GTF2F1, HNRNPF, HNRNPU, HSP90B1, HSPA6, IFNAR1, IGF1R, KHSRP, KLF2, LNPEP, MED19, MED28, MLH1, MRPS18C, MYL12B, ORC4, PABPC1, PABPN1, PAK2, POLR1D, PPP1CC, PPP2R1A, PRKAA2, PSMD11, PTK2B, RB1, RBPJ, REL, RHOJ, RPL7L1, RPLP0, RPN2, RPS6KB1, RPS7, RPS9, RRS1, SEC61A1, SETD1B, SMAD2, SNAP23, SRP54, STAT3, STK4, STUB1, SUPT16H, SYT9, TAB1, TARS1, TIPIN, TOPBP1, TRAF6, UBB, USP22, VAMP3, WASL, WIPF2, XIAP, YWHAZ

Column: Table_1.XLSX-mirnet_mir_target_1-Target
Caption: Click here for additional data file
Genes (765): ABCF1, ABI2, ACAP2, ACBD5, ACOX1, ADCY7, ADIPOR2, ADM, ADO, AFF4, AGO3, AK2, AKAP5, ALDOA, ALG14, ALG9, ALKBH5, ALOX15, ANKEF1, ANKRD33B, ANKRD36, ANKRD50, AP4S1, AP5B1, APAF1, APOL6, APOLD1, AREL1, ARGFX, ARHGAP1, ARHGEF6, ARHGEF7, ARL5B, ARL6IP1, ARL8B, ARMC12, ARMH4, ARPC5, ASH1L, ASH2L, ASTN2, ATG2A, ATM, ATP5F1A, ATP5MJ, ATP6V0A2, ATP6V0E1, ATXN1, ATXN1L, AVL9, B4GALT7, BAG4, BAZ2B, BBX, BCL10, BIVM, BLCAP, BMPR1A, BMPR2, BPTF, BTBD3, BTBD9, BTD, BTG2, BTK, C10orf71, C3, C5orf24, C8orf33, C9orf78, CABP4, CADPS2, CALM1, CALM3, CALR, CAMK2N1, CAMK4, CAMKV, CAND1, CANX, CARF, CASP8, CBX2, CCDC117, CCDC125, CCDC77, CCDC86, CCNB1IP1, CCND1, CCPG1, CCSER2, CD209, CDC27, CDCP1, CDH6, CDK16, CDK6, CDKN1B, CECR2, CELF1, CEP104, CEPT1, CERS2, CERS4, CHCHD4, CHD5, CHMP2B, CHRDL1, CIAO2A, CLASP1, CLCN5, CLN8, CNEP1R1, COL1A1, COL4A1, COLEC12, COX6C, CPEB4, CPM, CPS1, CRIM1, CRKL, CSMD2, CSNK2A1, CTBP1, CTC1, CTSV, CTTN, CYP20A1, CYP2C8, CYP51A1, CYP7B1, CYP8B1, CYRIB, DAB2, DAZAP2, DBN1, DCAF10, DCAF7, DDR2, DEK, DENND4C, DEPDC1, DHODH, DHX33, DHX36, DIP2C, DKK1, DMRT2, DNAJB14, DNAJC28, DNAL1, DNTTIP2, DPM2, DSN1, DSTN, DUSP16, DUSP6, DYNLL2, DYRK2, DYRK4, EFCAB11, EFHD2, EID2B, EIF1AX, EIF2AK2, EIF5AL1, ELF5, ELK1, ELK4, ELP2, EMILIN2, EMP1, ENPP5, EPM2AIP1, ERCC1, EREG, ERGIC1, ERGIC2, ERMP1, ERN1, ESD, ESF1, ETV7, EXOSC2, FADS1, FADS6, FAM107A, FAM151B, FAM162A, FAM163A, FAM199X, FAM241A, FAM53C, FBXL20, FBXO47, FEM1C, FEN1, FFAR1, FGD4, FIGN, FKBP4, FLCN, FLG2, FN3KRP, FOXL2, FOXO1, FOXRED2, FXR1, FYCO1, G6PC1, GABRR2, GALNT1, GALNT4, GANAB, GAS1, GATA2, GATA6, GDE1, GDPD5, GFRAL, GINS4, GK5, GLP2R, GLUL, GNL3, GNL3L, GNS, GOLPH3L, GON7, GPIHBP1, GPR107, GPR132, GPR155, GPR173, GPSM2, GRB10, GRIN2B, GSKIP, GSPT1, GTF2A1, GTF2F1, GTPBP10, H3C6, H3C7, H3C8, HAPSTR1, HARS1, HASPIN, HAVCR1, HBEGF, HCFC2, HES7, HEYL, HLA-B, HLA-DOA, HMGB2, HMGN2, HNRNPF, HNRNPU, HOOK3, HP1BP3, HRK, HRNR, HS3ST3B1, HSP90B1, HSPA6, HTR1F, HUNK, ICAM1, IER3, IFNAR1, IGF1R, IL20RB, INTU, IPO7, IRAG1, IRAK1, ITGB8, ITM2C, JARID2, KCNH2, KCNIP2, KCNK5, KCNK6, KCTD20, KCTD21, KDM6B, KHDC4, KHSRP, KIAA0040, KIAA0513, KIAA1586, KIF3B, KLF2, KLF6, KLHDC8B, KLHL15, KLK10, KLK2, KLLN, KMO, KPNA6, KY, LAMC1, LATS2, LAX1, LEFTY1, LETMD1, LGALS8, LGSN, LIMD1, LIMS1, LIPC, LLPH, LMNB2, LNPEP, LONRF3, LPXN, LRATD2, LRIG2, LRRC3C, LRRC58, LRRC75A, LRRTM2, LSM14A, LSM4, LURAP1L, LUZP1, LZIC, MAP3K20, MAP3K9, MAPK9, MAPKAPK2, MAPRE1, MAT2A, MBNL1, MBTPS2, MCF2L2, MDC1, MDM4, MECP2, MED13, MED19, MED28, METTL16, MGLL, MKNK2, MLH1, MMP16, MON1B, MORN4, MPLKIP, MRM2, MRPL51, MRPS18C, MRRF, MRTFB, MSANTD3, MSH6, MSMO1, MTERF4, MTFR1L, MTHFD2, MTMR6, MUC4, MXI1, MYL12B, MYNN, MYPN, NACC2, NAPEPLD, NARS1, NCBP3, NCKAP1, NCOA3, NDUFA7, NDUFB11, NDUFV3, NECAB3, NEK9, NF2, NFAT5, NHLRC2, NHLRC3, NHS, NHSL3, NINJ1, NKAPD1, NLK, NOL9, NPAP1, NPAS4, NPY2R, NPY4R, NUDT3, NUFIP2, NUP155, NUP42, NXPE3, NYAP2, OGT, OLFML2A, OPA3, ORC4, OSMR, OTUD4, OXA1L, PABPC1, PABPN1, PAGR1, PAK2, PALD1, PALM2AKAP2, PANK2, PAQR5, PARD6B, PARP1, PARP11, PARVB, PCCB, PCDHB11, PCSK6, PDCL3, PDE4D, PDGFB, PDPN, PDS5A, PEDS1, PEDS1-UBE2V1, PER1, PFAS, PHLPP2, PIGW, PIM2, PKD1, PLA2G2D, PLCXD3, PLEKHA2, PLEKHA8, PLLP, PLPBP, PLS1, PLSCR4, PLXDC2, PLXNA2, PLXNA4, PMPCA, PNMA3, PNPO, POC1B-GALNT4, POFUT2, POLR1D, POLR1E, POLR3G, POTEG, POTEM, POU3F2, POU5F1B, PPM1N, PPP1CC, PPP2R1A, PPP3CB, PPP6R3, PRDX5, PRICKLE1, PRKAA2, PRR11, PRR27, PRRC2C, PRXL2A, PRXL2C, PSD4, PSMD11, PTAR1, PTBP2, PTCD2, PTGDR, PTGES3L, PTGS1, PTK2B, PTP4A2, PTPA, PTPRE, PTPRF, PTPRM, PYCR1, QPCTL, QRFPR, RAB32, RAB40A, RAB8A, RAP2B, RARS2, RASA4, RASSF6, RB1, RBFOX2, RBPJ, RDH13, RDX, REL, RER1, REST, RGS9BP, RHOJ, RIMOC1, RNF11, RNF14, RNF20, RNF216, RNF38, RPH3AL, RPL22, RPL41, RPL7L1, RPLP0, RPN2, RPRM, RPS6KA3, RPS6KB1, RPS7, RPS9, RRAGD, RRM2, RRS1, RTL8C, RTTN, RUSF1, SALL1, SCAI, SCAMP2, SCOC, SDE2, SDK1, SEC61A1, SECISBP2L, SELE, SELENOF, SEMA3D, SEMA7A, SENP3, SERBP1, SETD1B, SETD5, SETD9, SF3B1, SFMBT2, SFT2D2, SHOX2, SIAH3, SIGLEC14, SINHCAF, SIRT3, SKA2, SLC10A6, SLC10A7, SLC12A7, SLC25A32, SLC25A34, SLC25A36, SLC25A37, SLC25A46, SLC30A5, SLC35F6, SLC43A2, SLC49A4, SLC4A2, SLC6A8, SLC7A5, SLFN12L, SLFN5, SMAD2, SMARCE1, SMG1, SMIM19, SMS, SMU1, SMYD2, SNAP23, SNAPC3, SNTN, SNX22, SOBP, SOS1, SOWAHC, SOX4, SPAST, SPIC, SPPL2A, SPTLC1, SRARP, SRFBP1, SRGAP1, SRP54, SRSF10, SSR1, STAT1, STAT3, STK17B, STK38, STK4, STK40, STON2, STUB1, SULT1B1, SUMF2, SUPT16H, SURF4, SVOP, SYT9, SYTL3, SZT2, TAB1, TADA2A, TADA3, TAF8, TAGLN2, TANGO2, TARS1, TBC1D13, TBX20, TENT4B, TES, TET3, TGFBR2, TGIF1, THAP2, THAP6, THOC5, TIFA, TIGAR, TIPIN, TM4SF1, TMBIM4, TMED10, TMEM134, TMEM167A, TMEM169, TMEM192, TMEM200C, TMEM239, TMEM63A, TMEM98, TMTC2, TNFSF15, TNIP1, TNKS, TNPO2, TNS3, TOB2, TOPBP1, TOR1AIP2, TOR4A, TP63, TPD52L2, TPK1, TPM3, TRAF3IP2, TRAF6, TRAPPC2, TRIM56, TRIM67, TRIM68, TRIM71, TRIM72, TRIOBP, TRIR, TRPV1, TRPV2, TSC22D2, TSPAN15, TSPYL1, TTL, TTLL11, TUBB, TUBB2A, TWF1, UBB, UBE2V1, UBL3, UBN2, UEVLD, UFL1, UGT2B4, UQCC3, URM1, USH1G, USP1, USP22, USP5, UTP6, VAMP3, VCAM1, VGLL4, VPS33A, VPS35, VPS37C, VPS52, WASL, WDR41, WDR81, WEE1, WIPF2, WNK1, WNT2B, WSB1, XIAP, XKR7, YAF2, YWHAZ, ZBTB35, ZBTB37, ZBTB5, ZCCHC4, ZDHHC14, ZDHHC16, ZDHHC21, ZFP36L1, ZFP36L2, ZFP69B, ZIC5, ZMAT3, ZNF101, ZNF12, ZNF141, ZNF154, ZNF264, ZNF281, ZNF285, ZNF318, ZNF33A, ZNF354B, ZNF394, ZNF431, ZNF440, ZNF444, ZNF445, ZNF451, ZNF460, ZNF486, ZNF490, ZNF510, ZNF551, ZNF556, ZNF573, ZNF581, ZNF585B, ZNF587, ZNF589, ZNF611, ZNF619, ZNF639, ZNF652, ZNF669, ZNF703, ZNF747, ZNF770, ZNF774, ZNF805, ZNF844, ZNF85, ZSWIM1, ZSWIM4, ZXDA
